Paper: PMC12607403
Gene lists read by software from the paper's tables and supplementary files (Rummagene). Names were converted to human gene symbols, whatever the organism studied; row order is not kept.

Column: ijms-26-10348.nxml-Table_1-Protein
Genes (5): FLNA, VAV2, RASSF1, FSCN1, DIAPH1
